Paper: PMC5465289
Source: Rummagene, which extracts columns of genes from supplementary tables. Genes are given as human symbols even where the study used another organism, and not in the table's order.

Column: fcvm-04-00039.nxml--Polymorphism_mutation
Genes (12): ACE, F13A1, F2, F5, F7, FGB, ITGA2, MTHFR, PLAT, SERPINE1, TFPI, THBD
